Gene lists read by software from the paper's tables and supplementary files (Rummagene). Names were converted to human gene symbols, whatever the organism studied; row order is not kept.

Genes (33): AJAP1, BEX1, BEX2, CST6, DKK1, DKK3, DUSP4, EMP3, GDF15, GLIPR1, HTATIP2, KLF4, MGMT, MLH1, NDRG2, NKD1, NKD2, NSD1, PCDH10, PTPRD, RASSF1, RASSF10, RUNX3, SFRP1, SFRP5, SLC67A1, SLIT2, SOCS3, SOX2, TES, TFPI2, TP73, WNK2
Column: fnmol-11-00408.nxml--Genes_proteins_DNA_methylation
Caption: tumor suppressor genes. Many tumor suppressor genes in glioma have also been identified, including p**1**  DNA Methylation in gliomap16INK4ap14ARFPTPRDEMP3KLF4P73NDRG2MKP-2NSD1miR129-2HTATIP2SLC22A18hMLH1MGMTRANK (TNFRSF11A)NeogeninNAG-1GLIPR1TESBEX1BEX2WNK2AJAP1CST6SLIT2MiR-124aTFPI-2PCDH10RUNX3SOCS3RASSF1ARASSF10SFRP1SFRP5DKK1DKK3NKD1NKD2SOX2

Paper: PMC6249994
